Gene lists read by software from the paper's tables and supplementary files (Rummagene). Names were converted to human gene symbols, whatever the organism studied; row order is not kept.

Genes (21): ZNF280B, MAGOH, MYC, EIF3C, E2F3, ZNF280A, E2F7, E2F6, RPL35A, CDK4, ATF3, PRPF3, RBM42, PPP1R15A, E2F4, CCNE2, VEGFA, CCND1, CDKN1B, DDIT3, SNRNP200
Column: 41419_2020_3309_MOESM10_ESM.docx-0-Gene
Caption: inner control, and the primers used for the PCR reaction were showed in Table **S3**  Table S3

Paper: PMC7791122
